Source: Rummagene, which extracts columns of genes from supplementary tables. Genes are given as human symbols even where the study used another organism, and not in the table's order.

Genes (215): MDN1, LBP, CAPRIN2, SAA2, CFAP74, RELCH, NOCT, FCN2, CCDC47, SERPINA1, DLST, LYZ, PGM2L1, SARS2, MCM5, TTR, BSN, ITIH2, C3, KRT1, TRPM5, PAPSS2, MACF1, KRT31, MYOM2, ILF2, APCS, DMAP1, AKAP6, BNIP1, PNMA2, GGA1, ARMC8, APOA4, H2AC4, PRSS1, DPEP2, SERPINA7, ITGAV, APOC3, SELPLG, IL33R, FN1, CHST12, MASP2, STOX1, OR2B2, FLNA, ZFC3H1, SAA1, IL17RC, POPDC1, KRT16, F2, TCN2, TECTB, CPD, KRT9, APOE, SHROOM3, ALPI, APOB, HSPA1L, CP, ACYP1, ZNF551, TREH, KRT27, TUFT1, SETD6, TRIM28, ZFPM2, H1-3, C1S, PIP, CFHR1, AMBP, CHD7, FLG2, ITIH1, ZFP57, DUSP6, SEPTIN12, KRT14, HP, HUWE1, APOL1, PLTP, ZSWIM6, JCHAIN, CLU, PRKG1, DIP2C, GAB2, ORM2, C8G, BFSP1, TMEM39B, KRT4, SPTAN1, PRDX2, KRT10, ASS1, ELMO2, GPI, DCD, KIF17, FCN3, HBB, THBS1, RAB25, GSN, IGFBP2, ASB8, C8B, RNF123, MASP1, SCP2, SERPINC1, CLPX, ORM1, CFI, AHSG, PROS1, LTF, ALB, KRT2, UBC, GAPDHS, RPAP2, LPA, CPB2, RTTN, GARIN4, CHD1, TCF21, VTN, IGSF8, KCNH2, KRT6A, CD5L, NSUN4, C4BPA, HBG1, PIN4, ROCK2, AZGP1, TNRC6B, A2M, GALE, FBLN5, PRKCD, ATP5F1A, ACTB, IGFALS, DIRAS2, VWF, ITLN1, INPP5F, MAP3K9, SERPINA3, ANKHD1, PRR23C, DSN1, RDH14, C9, MSH5, DSG1, PCCA, A1BG, C4A, TLR9, ALDH5A1, C7, FERMT3, ITIH4, YJEFN3, CCDC25, OFD1, GLDC, KNG1, ECM1, CROCC, KRT6C, C1QC, C5, APOA1, SUCLG1, HBA1, GFM2, ITIH3, KRT6B, TF, ACTG2, KLB, ETFA, SERPIND1, ARHGAP6, TRPM4, GPR17, SYNE1, S100A9, TRIM13, DEDD, TRMT1, CKAP2, ECHS1, KRT33B, KIF22, EIF4EBP2, DYNC2H1, SERPING1, KRT5, CD14, VPS13C
Column: 12885_2024_12175_MOESM1_ESM.docx-0-Gene_name; 12885_2024_12175_MOESM1_ESM.docx-0-Gene_ID

Genes (118): GGA1, SAA2, ZFC3H1, SPTAN1, TRIM13, KRT10, BNIP1, GFM2, ALPI, APOC3, LYZ, HBA1, MAP3K9, APOL1, HBB, RDH14, PGM2L1, TMEM39B, KRT5, ECHS1, LTF, TREH, FCN3, C3, RTTN, C4BPA, TNRC6B, KIF22, CFI, ZNF551, NSUN4, CPD, ACYP1, CKAP2, CHD7, CHD1, VPS13C, TRPM5, NOCT, CLU, SELPLG, MCM5, TRIM28, SERPINA1, ELMO2, DEDD, PNMA2, FERMT3, RAB25, KRT4, DSG1, FN1, RELCH, POPDC1, ARMC8, VWF, PRKCD, KRT6C, RPAP2, THBS1, IGSF8, ITGAV, CAPRIN2, FLNA, C7, KRT1, MACF1, F2, APOE, SAA1, MASP1, ZFPM2, ACTG2, YJEFN3, APOB, DUSP6, OFD1, KRT2, ILF2, KCNH2, ASS1, INPP5F, CROCC, GSN, TRPM4, ALDH5A1, ITIH2, AKAP6, TUFT1, GALE, MDN1, LBP, DSN1, C4A, TRMT1, MSH5, APOA1, C1QC, GPR17, SARS2, ANKHD1, PIN4, CLPX, CP, CCDC47, HUWE1, IGFBP2, APOA4, JCHAIN, SHROOM3, GAB2, TCF21, CD14, GPI, ROCK2, SETD6, AMBP, PAPSS2
Column: 12885_2024_12175_MOESM1_ESM.docx-1-Gene_name

Genes (119): ZFPM2, IGSF8, OFD1, FERMT3, YJEFN3, MASP1, APOA1, FCN3, RPAP2, NSUN4, DSN1, C1QC, LTF, KRT1, ASS1, ROCK2, CAPRIN2, SAA1, TRIM28, CKAP2, CFI, PNMA2, FN1, GPR17, IGFBP2, MDN1, KRT10, MSH5, TREH, H1-3, MAP3K9, TRIM13, RDH14, INPP5F, APOB, C3, KCNH2, TNRC6B, C7, KRT6C, TRMT1, TMEM39B, CP, ACYP1, DSG1, CHD1, APOA4, CPD, CLU, JCHAIN, GSN, KRT4, ALDH5A1, CLPX, F2, HBB, FLNA, GGA1, NOCT, DUSP6, CROCC, SHROOM3, HUWE1, SAA2, BNIP1, AMBP, POPDC1, ARMC8, ACTG2, ITIH2, ZNF551, DEDD, CD14, GALE, APOE, GFM2, RTTN, PGM2L1, PIN4, VWF, SELPLG, CCDC47, ITGAV, PAPSS2, APOC3, LYZ, C4BPA, AKAP6, SETD6, SERPINA1, ECHS1, TUFT1, KIF22, LBP, C4A, APOL1, RELCH, ALPI, SPTAN1, PRKCD, THBS1, GAB2, ILF2, KRT5, GPI, CHD7, KRT2, MACF1, TRPM5, MCM5, ANKHD1, SARS2, ELMO2, RAB25, VPS13C, ZFC3H1, TRPM4, HBA1, TCF21
Column: 12885_2024_12175_MOESM1_ESM.docx-1-Gene_ID

Paper: PMC11017608
